Paper: PMC9890021
Gene lists read by software from the paper's tables and supplementary files (Rummagene). Names were converted to human gene symbols, whatever the organism studied; row order is not kept.

Column: 2021_280005_LOPEZ_TABLES1-4_SUPPL.xlsx-Supplementary_Table_S1-Unnamed_1
Genes (79): ASH1L, CARM1, DOT1L, EHMT1, EHMT2, EZH1, EZH2, FBXO10, HIF1AN, HR, HSPBAP1, JARID2, JMJD1C, JMJD4, JMJD6, JMJD7, JMJD8, KDM1A, KDM1B, KDM2A, KDM2B, KDM3A, KDM3B, KDM4A, KDM4B, KDM4C, KDM4D, KDM5A, KDM5B, KDM5C, KDM5D, KDM6A, KDM6B, KDM7A, KDM8, KMT2A, KMT2B, KMT2C, KMT2D, KMT2E, KMT5A, KMT5B, KMT5C, NSD1, NSD2, NSD3, PHF2, PHF8, PRDM2, PRDM9, PRMT1, PRMT2, PRMT3, PRMT5, PRMT6, PRMT7, PRMT8, PRMT9, RIOX2, SETD1A, SETD1B, SETD2, SETD3, SETD4, SETD5, SETD6, SETD7, SETD9, SETDB1, SETDB2, SETMAR, SMYD1, SMYD2, SMYD3, SMYD4, SMYD5, SUV39H1, SUV39H2, UTY

Column: 2021_280005_LOPEZ_TABLES1-4_SUPPL.xlsx-Supplementary_Table_S4-Supplementary_Table_S4_Differential_expression_analysis; 2021_280005_LOPEZ_TABLES1-4_SUPPL.xlsx-Supplementary_Table_S4-Unnamed_1
Genes (84): AADACL2, ADGRV1, AJAP1, ALOXE3, ANKRD34B, ANO4, APOD, BCL7A, BMP5, BNC1, C19orf33, C3orf70, CDH16, CERS3, CFAP251, CILP, CLNK, CNTN2, CNTNAP5, COL11A1, CYSRT1, DDX3Y, DPEP2NB, DPEP3, DUOX1, EDN1, EGFR, EIF1AY, ERICH3, FAT2, FER, FUT6, GRHL1, HBG2, IL20RB, KDM5D, KLC3, KLHL34, KLK10, KLK8, KLRC3, LILRA4, LYPD5, MCF2, MINDY4, MORC1, NLGN4Y, ORM1, PLA2G2A, PROM1, PRSS22, PRSS27, RAET1L, RPS4Y1, SACK1A, SACK1F, SERPINA9, SERPINB13, SERPINB2, SLC38A4, SLCO1A2, SPATC1, SPRR4, SULT2B1, SUPT20HL2, SV2B, SYCP2L, TDRD1, TENT5B, TMEM74B, TMEM79, TPD52L1, TREML4, TULP2, UBASH3B, USH1G, USP9Y, UTY, VGLL1, VSIG8, WNT10B, ZFY, ZNF215, ZNF385D
